Paper: PMC11867066
Gene lists read by software from the paper's tables and supplementary files (Rummagene). Names were converted to human gene symbols, whatever the organism studied; row order is not kept.

Column: main.nxml-Table_2-Nearest_Gene; mmc3.xlsx-Table_S5-Unnamed_6
Genes (6): CRAMP1 DACH1 FRMD4A GLRA3 NXPH2 SLC47A2

Column: mmc3.xlsx-Table_S4-Unnamed_5
Genes (10): B4GALT5 CES5A CRAMP1 DACH1 FRMD4A GLRA3 NLN NXPH2 SLC47A2 TRIM69

Column: mmc3.xlsx-Table_S6-Unnamed_10
Genes (11): ABCD3 ARHGAP29 CRAMP1 DACH1 F3 FRMD4A GLRA3 MEIOB NXPH2 SLC47A2 ULK2

Column: mmc3.xlsx-Table_S14-Unnamed_7
Genes (12): CRAMP1 DLC1 DRC11L KCNN3 KRTAP5-7 LRP1B MTHFD1L ROBO2 SMIM21 STK35 TSPAN15 ZNF385D

Column: mmc3.xlsx-Table_S15-Unnamed_7
Genes (107): ACOT7 ADCY2 AKT3 AP1G1 ARAP3 ARHGAP21 ARHGEF4 ATG3 ATP8A1 ATP8A2 BRINP2 C9orf43 CACNA2D1 CAMKMT CCDC3 CCDC88C CDC23 CHD9 CHMP4B CRAT CYTL1 DACH1 DCLRE1C DCN DENND11 DGKB DIAPH1 DSCAM EGLN3 EPHB2 ERBIN FBRSL1 FBXO41 FCRL5 FHIT FKBP15 FSTL4 GABPB1 GALNT18 GALNT7 GASK1A GCH1 GRK5 GTF2B HTR6 ITPR2 JADE1 KCNAB1 KCNT2 KCTD3 KLHL3 LAMP1 LGI1 MALRD1 MARK2 MCTP1 MDN1 MED13 MGMT MTHFD1L NDST3 NRXN1 NTRK2 NXPH2 OSBPL2 OVOL2 PANK1 PCDH7 PCLO PDE10A PLXNB1 PRDX1 PROX1 PSMD11 PTK2B PTPRD PTPRG PTPRN2 PTPRT RAB11FIP4 RASA2 RBFOX1 RBM46 RBM47 RCN2 RERGL RFX2 ROBO1 SCAPER SCLT1 SETD2 SND1 SPAM1 SPINT4 SPRY1 STK35 SYT14 SYTL3 TDRD3 TSPAN13 TSPAN2 TSPAN8 UGT8 ULK4 VTCN1 ZMYM1 ZNF554
